Source: Rummagene, which extracts columns of genes from supplementary tables. Genes are given as human symbols even where the study used another organism, and not in the table's order.

Genes (7): AKAP13, ARHGAP45, BCL2A1, CENPM, PUM3, SP110, UGT2B17
Column: pone.0000042.nxml--minor_H_antigen
Caption: minor H antigen were prepared. The design of the allele specific primers for PCR-SSP (**Table 1**)  PCR primers for allelic typing of minor H antigensHA-1HA-2HA-3HA-8HB-1ACC-1ACC-2SP110PANE1UGT2B17H-Y (SRY)

Paper: PMC1762400
